Paper: PMC11166665
Source: Rummagene, which extracts columns of genes from supplementary tables. Genes are given as human symbols even where the study used another organism, and not in the table's order.

Column: 41598_2024_64354_MOESM5_ESM.docx-0-Node1
Genes (14): ATAD3A AURKA CCNB2 CDC25C CDK1 CDK5RAP2 CEBPD CENPF CEP72 DCAF7 DCLRE1B KNSTRN MED1 SPAG5

Column: 41598_2024_64354_MOESM5_ESM.docx-0-Node2
Genes (13): ATAD3B CCNB2 CDC25C CDK1 CENPF CEP72 DCLRE1B KNSTRN MED1 PRKDC RPGRIP1L SPAG5 TROAP

Column: 41598_2024_64354_MOESM7_ESM.docx-0-Gene_Symbol
Genes (58): ARHGEF39 ASF1B BIRC5 BLM BUB1B CCNB1 CCNB2 CDC20 CDC25C CDC45 CDCA3 CDCA8 CENPA CEP55 ECT2 EME1 FANCG H2AZ2 HAUS8 HIRIP3 HJURP HMGB2 KIF15 KIF20A KIF22 KIF23 KIF2C KIF4A KIFC1 MELK MTFR2 NASP NCAPH NDC80 NUF2 NUSAP1 OIP5 PIF1 PLK1 POLDIP2 POLE2 PRC1 PTTG1 RAD54L RFC4 RUMY2 SGO1 SKA1 SKA2 TACC3 TEDC2 TK1 TOP2A TPX2 TROAP UBE2C UBE2S UBE2T
